Paper: PMC7565786
Source: Rummagene, which extracts columns of genes from supplementary tables. Genes are given as human symbols even where the study used another organism, and not in the table's order.

Column: proteomes-08-00025.nxml--Gene
Caption: altered in the serum of patients with DR as compared to those without DR (**Table 3**)  Significant alterations in the serum glycoproteome of patients with diabetic retinopathyAPOC3C1SPRG4VTNSERPINC1FN1C4BAHSGHPXITIH1PLG
Genes (22): AGT, AHSG, APOB, APOC3, APOH, C4B, CFH, CP, DOP1A, F12, F2, HP, HPX, HRG, ITIH1, ITIH2, ITIH4, KNG1, PLG, SERPINC1, SERPIND1, SERPING1

Column: proteomes-08-00025.nxml--Symbol
Genes (11): AHSG, APOC3, C1S, C4B, FN1, HPX, ITIH1, PLG, PRG4, SERPINC1, VTN
